Paper: PMC11343591
Source: Rummagene, which extracts columns of genes from supplementary tables. Genes are given as human symbols even where the study used another organism, and not in the table's order.

Column: jciinsight-9-174776-s254.xlsx-Fig_2B_left_yellow-gene
Genes (84): SLC4A10, LST1, IL26, SMCO4, CTSH, CXCR6, NCR3, RPL19, ID2, RPL7A, S100A4, RPL10, PDCD1, EIF4A1, GPRIN3, SPRY1, GZMK, CEBPD, FKBP11, ZNRF1, TIMP1, UBXN11, CEMIP2, TPM4, S100A6, PIK3R5, TMEM273, RPS12, SLC16A3, PSD4, CTSA, RPL3, HIPK2, PTPN13, JAK3, STAT3, MYD88, TMEM167A, TMIGD2, KRT86, CD27, JAML, SCART1, PDE4D, HOXB2, BST2, RPL30, FARS2, RPS18, RPS15A, KLRB1, PRRC2B, RPS3, RORA, ADAM12, HPGD, RPS27A, CTLA4, LRRN3, RPS27, CACNA2D4, RORC, GPR171, GOLIM4, LPCAT4, OSTF1, SYTL2, CLU, RPL36A, HLA-DRB5, RPS23, RPS25, CCR6, GOLGA8B, LGALS3, EEF1A1, ACTG1, ISG15, CXCL13, LMO4, ANKRD28, RPS3A, RPL5, TLE1

Column: jciinsight-9-174776-s254.xlsx-Fig_2B_center_red-gene
Genes (123): IL26, ITGAE, RPS6, LAG3, HLA-DPB1, RPS3A, GZMA, FABP5, PSMB9, DDIT4, SLC4A10, RPS10, TPM4, RPL17, LRRN3, CD8A, LGALS3, STMN1, CDKN2A, BST2, ACTB, RPL13, MT2A, COTL1, LMO4, CEBPD, RPS16, GPI, SEC61G, RPL36A, ALOX5AP, MT1E, PDE4D, CD27, ACTG1, RPL19, RPL5, SIRPG, GYG1, GSTP1, ID2, KLRB1, GBP5, TMEM167A, RPS3, RPL14, EEF1B2, EEF1A1, GZMB, TXN, GLUL, RPS27A, FLT3LG, RPL34, JAML, FKBP11, DAPK2, HPGD, SH3KBP1, RPS25, TMIGD2, SCART1, ANKRD28, H2AZ2, RPL10, CACNA2D4, DEK, KLF2, CLU, IFNG, HMGB1, CPNE7, OSTF1, KLRK1, RPL32, PABPC1, CTSH, CXCR6, DDT, RPL30, ITGB2, SYTL2, CA2, TPT1, TESC, FKBP5, TYMS, RBPJ, IL7R, NCR3, LGALS1, NOP53, GAPDH, ANXA5, CD74, PCLAF, PKM, RPS12, GZMK, CD8B, HLA-DRB1, HOPX, SMCO4, HLA-DPA1, HLA-DRA, RPS23, SPRY1, KLRD1, RPL3, LSP1, S100A6, ALDOA, CD70, HLA-DRB5, RPS27, LST1, TLE1, PTPN22, RPS14, TPI1, GLIPR1, EMB, ISG15

Column: jciinsight-9-174776-s254.xlsx-Fig_2B_blue_right-gene
Genes (59): ITGA1, CYSRT1, CENPU, PLEKHG4, LST1, CTSH, KRT17, PGLYRP2, GALNT4, SCART1, NTRK2, MGLL, HLF, EHD3, ZP1, MAP3K15, RORC, CPT1A, ATP6V1G2, CA2, GPSM1, FAM167A, SNX22, NPIPB2, PLD1, KLRB1, IL26, NEK11, NEO1, LRRN3, PDCD1LG2, CLEC11A, PTPN13, RUNX2, RBPJ, TIMP1, IL15RA, CIBAR1, NLN, MORN2, TLE1, RMDN2, CCR6, SLC4A10, TMPRSS3, COPRS, BATF3, DENND5A, RNF144B, ABCB1, F8A3, HPGD, CA10, POTEE, H1-0, FLYWCH1, MCAM, IL17RE, TMIGD2

Column: jciinsight-9-174776-s254.xlsx-Fig_3C-gene
Genes (26): AQP3, LTK, JAML, HPGD, CCR6, RUNX2, S100A10, CHN1, TNFRSF25, PRR5, LST1, LTB, S100A6, IL7R, CEBPD, CD28, ITGAE, KLRB1, LGALS3, CAPG, CTSH, ANXA5, SLC4A10, S100A4, VIM, NR1D1
